Paper: PMC7986018
Gene lists read by software from the paper's tables and supplementary files (Rummagene). Names were converted to human gene symbols, whatever the organism studied; row order is not kept.

Column: 12886_2021_1909_MOESM1_ESM.docx-2-C1; 12886_2021_1909_MOESM1_ESM.docx-2-Type_of_vehicle
Caption: motor drivers that met the inclusion criteria. They were given a standard questionnaire (Supplement **1**)  Additional file 1. Study Questionnaire
Genes (7): C2, C3, C4A, C5, C6, C7, C9
